Source: Rummagene, which extracts columns of genes from supplementary tables. Genes are given as human symbols even where the study used another organism, and not in the table's order.

Genes (254): ABCB8, ABCC4, ACAA1, ACAD11, ACKR2, ACOT11, ACSBG1, ACSM6, ADAM18, ADGRG7, ANKRD30BL, ANKRD55, APOBEC3C, ARSB, ASRGL1, ATP5F1A, AVL9, BARD1, BET1L, BFAR, BKGD, BMP8A, BRF1, C16orf54, CCDC102B, CCDC18, CCDC183, CCDC27, CD4, CD48, CEBPZ, CENATAC, CEP63, CFLAR, CHD1L, CHODL, CHURC1-FNTB, CLDN25, CLEC6A, CMTM4, CNTLN, COL5A1, COMMD5, CPSF1, CRPPA, CSF2RA, CSMD3, CWH43, CYP2B6, CYP2E1, CYP2J2, DCPH1, DEK, DENND2A, DENND4A, DENR, DEPTOR, DET1, DHRS4L2, DNAH12, DNAH14, DNAJB4, DNAJC15, DNALI1, DOCK2, DPP7, EIF3K, ERG, F11R, F8, FAAH, FAAH2, FAM90A1, FAM90A10, FAM90A7, FANK1, FBXL13, FBXO40, FHAD1, FHL2, FN3K, GALNT8, GBP1, GCNT2, GGT1, GGTLC1, GGTLC2, GLRX, GOLGA5, GRXCR1, GSTA2, HAVCR1, HLA-DQB1, HNRNPCL2, HORMAD1, IFT172, IGF2R, ITCH, JAK2, KIF9, KLHL6, KLRB1, KLRG2, KNL1, KYAT1, LCLAT1, LDHB, LGI4, LINGO2, LOC100533997, LRRC14B, MACROD2, MALRD1, MAP3K19, MAP4K3, MED31, MEI4, MERTK, MINDY2, MIS18BP1, MMP24, MROH1, MRPL18, MRS2, MS4A15, MUC20, MX1, MYO3B, MYO7B, NBPF20, NBPF8, NCBP2AS2, NDUFA7, NFKB2, NINL, NIT2, NLRP7, NLRP9, NPFFR1, NPFFR2, NRBP2, OBI1, OR11H4, OR6C3, PDE10A, PDE4D, PDE6A, PFKFB3, PGBD2, PHKA2, PIGZ, PLSCR1, PNKD, POM121, PPHLN1, PRAMEF18, PRC1, PRDX1, PRLR, PROM1, PSD3, PTCD1, PTPRA, PTPRN2, RASGRF2, RDH13, REEP1, REPS2, RILPL1, RPTOR, RTEL1, RTL8C, RUSF1, SAMD4A, SCYL1, SDHC, SENP6, SERINC5, SFXN3, SGCD, SGIP1, SLC25A16, SLC28A3, SLC2A7, SLC2A9, SLC35A5, SLC35F3, SLC3A2, SLC44A5, SLC4A8, SLC6A20, SLC9C1, SMYD3, SRPK2, STARD3NL, STK31, SUN3, TAX1BP1, TBC1D23, TBC1D25, TCP11L1, TDP2, TECRL, THEM4, THOC2, TIMM50, TLL1, TLL2, TMEM117, TMEM141, TMEM185A, TMEM192, TOP3A, TPRG1, TRIM61, TRPC1, TULP2, UBE2E2, UBE2Q2, VAV2, VPS13A, VWA3B, WDHD1, WDR70, YIPF4, ZNF146, ZNF16, ZNF223, ZNF322, ZNF350, ZNF420, ZNF432, ZNF468, ZNF550, ZNF552, ZNF562, ZNF577, ZNF578, ZNF587B, ZNF610, ZNF611, ZNF613, ZNF614, ZNF649, ZNF678, ZNF69, ZNF713, ZNF729, ZNF75D, ZNF761, ZNF793, ZNF813, ZNF816-ZNF321P, ZNF90
Column: 12977_2020_519_MOESM1_ESM.xls-Near_gene_loci-Genes
Caption: in the human genome. In addition to the reference loci found in the GRCh37 (hg**1**)  Additional file 1: Table S1. All the reported HERV-K (HML-2) loci

Paper: PMC7201656
